Paper: PMC8207607
Source: Rummagene, which extracts columns of genes from supplementary tables. Genes are given as human symbols even where the study used another organism, and not in the table's order.

Column: 12864_2021_7747_MOESM2_ESM.docx-0-Gene_Name
Caption: Additional file 2 Supplementary Table 1. List of primers used for qRT-PCR
Genes (15): BMP4, GAPDH, GLI1, GLI2, HPGD, MMP9, PTCH2, PTGFR, PTGS2, RPS26, SUFU, TGFBR1, TGFBR2, THBS2, TIMP3
